Paper: PMC13623337
Source: Rummagene, which extracts columns of genes from supplementary tables. Genes are given as human symbols even where the study used another organism, and not in the table's order.

Column: v1.xml-Supplementary_Table_2-Gene_Name
Genes (711): AARSD1 ABCB6 ABCE1 ABI3BP ACADS ACBD6 ACE ACE2 ACOT1 ACOT13 ACR ACRBP ACSL1 ACSL6 ACSS3 ACTL6A ACTL7B ACTRT2 ACYP1 ADAD1 ADAM2 ADIRF ADSL AGFG1 AGFG2 AHNAK AK3 AKAP3 AKAP4 AKR1C1 AKR1C3 AKR1D1 ALDH1A2 ALDH1A3 ALOX5AP ALYREF AMN1 AMZ2 ANK2 ANKRD13A ANKRD28 ANXA1 ANXA2 AOX1 AP4S1 APOD APOL2 ARFGAP3 ARFIP1 ARHGDIB ARMCX3 ART3 AS3MT ASPA ASPH ASPN ASPSCR1 ASRGL1 ATG3 ATG9A ATL1 B2M B3GNT4 B4GALT1 BOD1L2 BOLA2B BSCL2 BST2 BTK C5orf46 C8A CABS1 CACYBP CALB2 CALHM2 CARS1 CBL CBR3 CBX1 CBX3 CBY2 CCAR2 CCDC88A CCDC93 CCT2 CCT3 CCT4 CCT5 CCT6A CCT6B CCT7 CCT8 CD14 CD163 CD55 CD63 CDC34 CDC73 CDK11B CDKN2AIP CES1 CETN1 CHKB CHORDC1 CIAPIN1 CLCC1 CLGN CMA1 CMBL CMC2 CNOT10 CNRIP1 COIL COPS7B CORO1A COX20 CPA3 CPB2 CPM CPQ CPSF2 CPSF3 CPVL CRYAB CRYBG3 CRYL1 CSE1L CSTF1 CSTF2T CSTF3 CT47A12 CTSC CTSG CUL3 CUL4A CUTC CYB5A CYB5R2 CYBB CYP11A1 CYP17A1 CYP51A1 DAB2 DAZAP1 DCAF4L1 DCAF7 DDAH2 DDHD1 DDX25 DDX39A DDX4 DDX43 DEFB119 DEFB123 DENND4C DHCR24 DHCR7 DHRSX DHX30 DIABLO DIS3 DNA2 DNAAF3 DNAAF5 DNAJA1 DNAJA2 DNAJA4 DNAJB6 DNAJC2 DNAJC7 DPCD DPEP1 DPEP3 DPT DPY19L2 DR1 DRG1 DYNC1LI1 DYNC2H1 DYNLRB2 DYSF EBP ECHDC3 EDC3 EDC4 EFNB1 EIF1 EIF4G3 EIF5B ELAVL1 ELAVL2 EMILIN3 EML2 ENDOD1 ENG ENTPD2 EPHX1 EPM2AIP1 ERAP1 ERICH3 ERO1B ESYT1 ESYT2 ETFRF1 EWSR1 FAAH FABP5 FAF1 FAM114A2 FAM174A FANCI FARSA FARSB FASN FBLIM1 FBN1 FBXO7 FCGRT FDX1 FEN1 FERMT2 FHL5 FIBP FIP1L1 FKBP4 FKBP9 FLNB FLNC FOLR2 FXR1 GABARAPL2 GALM GAPDHS GAPVD1 GARS1 GDPD1 GEMIN4 GGPS1 GGT5 GHDC GK2 GLA GLO1 GLRX GLRX3 GLT8D1 GM2A GNL1 GOLGA4 GOLT1B GOPC GPNMB GPX4 GSK3A GSTA1 GSTA4 GSTM1 GSTM4 GSTM5 GSTP1 GSTT1 GTF2E2 H1-1 H1-3 H1-5 H1-6 H2BC1 H3C12 H3C13 H6PD HACL1 HAT1 HDAC6 HDDC2 HDGFL1 HEATR1 HERC5 HEXA HEXB HK2 HLA-C HLA-DRA HLA-DRB1 HLA-DRB5 HMCES HMGA1 HMGB2 HMGCS1 HMOX2 HNMT HNRNPF HOOK1 HSD17B6 HSP90AA1 HSPA14 HSPA1L HSPA2 HSPA4L HSPB1 HSPB6 HSPBP1 HVCN1 HYOU1 IDI1 IFT122 IFT172 IFT27 IFT43 IFT70A IFT74 IFT81 IFT88 IGFBP7 IGSF1 IKBKG ILKAP IMPACT INHA INSL3 IPO13 IPO4 IPO5 IRGC ISG20L2 ISLR ITPR1 IZUMO4 JPT1 JPT2 KARS1 KHDRBS3 KIAA2013 KIF2A KLHL10 KNL1 KPNA2 KPNA6 L2HGDH LACTB2 LAMA1 LAMA5 LAMB2 LAMC1 LANCL1 LARP4B LCP1 LDHAL6B LDHC LGALS3BP LIMS1 LMNA LPA LRP1 LRWD1 LSAMP LSM5 LSM6 LSM8 LYAR LYRM9 LZTFL1 MAEL MAGEA4 MAGEB2 MAN2C1 MARCKS MCEE MCM2 MCM3 MCM4 MCM5 MCM6 MCM7 MDC1 MDN1 MGARP MGMT MGST1 MLF1 MNDA MORF4L1 MRC1 MRC2 MSH2 MSH6 MSMO1 MTCH2 MTMR6 MTMR9 MXRA7 MYCBP MYEF2 MYG1 MYOF NAALAD2 NADSYN1 NASP NCEH1 NCK1 NCOA5 NDRG2 NEGR1 NES NFXL1 NGFR NGLY1 NIBAN2 NID1 NID2 NME7 NOTCH3 NSDHL NSF NSFL1C NTMT1 NUDC NUDCD1 NUDCD3 NUDT15 NUDT16L1 NUP188 NUP214 NUP88 NUP93 NXF1 OARD1 OAS3 ODF2 ORC2 OTUD6A OXCT1 PAAF1 PABPC1 PAF1 PAFAH1B3 PAGE2 PALS2 PAPSS2 PBXIP1 PCID2 PCM1 PCYT2 PDCD5 PDE6D PDHA2 PDXDC1 PEX11G PFKP PFN4 PGK2 PGP PGRMC1 PHGDH PHYHD1 PI16 PIAS2 PITHD1 PIWIL1 PIWIL2 PLAC9 PLD3 PLEKHG4 PLOD2 PLOD3 PLPP3 PLSCR1 PLXDC2 PML POGLUT3 POLB PON2 PPHLN1 PPID PPM1G PPME1 PPP1R2 PPP1R7 PPP2R1B PPP4C PPP4R1 PPP5C PPP6R1 PRKACB PRKAR2A PRKCA PRMT9 PRPS2 PRSS50 PSIP1 PSMA8 PSMB8 PSME4 PSMG1 PSMG2 PSPC1 PTBP2 PTGES PTGES3 PTGFRN PTMS PTPMT1 PTPRG PYCARD QPRT RAB11FIP5 RAB28 RAB34 RABIF RAE1 RAI14 RALGPS2 RANBP1 RANBP9 RAP1A RAP2B RARS2 RBM12B RBM14 RBM17 RBM26 RBM42 RBM44 RBMXL2 RBMY1C RBP1 RCC1 RCN1 RCN2 REEP3 REXO2 REXO5 RFC5 RGN RIC8A RMDN2 RNGTT ROPN1B ROPN1L RPS4Y1 RRM1 RUFY1 RUVBL1 RUVBL2 S100A10 S100A11 S100A16 S100A4 S100A6 SAAL1 SAE1 SAFB SAP18 SARNP SBNO1 SBSPON SCARB1 SCCPDH SCPEP1 SCRN3 SDF2L1 SDF4 SEC16A SEC22A SELENBP1 SEPTIN6 SERPINA4 SERPINA7 SETD3 SH3GLB1 SH3PXD2B SHCBP1L SHMT1 SHPK SIRAL1 SLAIN2 SLC25A31 SLC2A14 SLC2A5 SLC4A1AP SLTM SMARCA5 SMC1B SMC2 SMC3 SMC4 SMCHD1 SMOC1 SMS SNCG SNW1 SNX7 SON SPA17 SPACA1 SPAG1 SPAG6 SPAG9 SPATA33 SPINT2 SPRYD7 SRA1 SRRM1 SRRM2 SRSF5 SRSF7 SSNA1 STAG3 STAM2 STAR STEAP4 STIP1 STK31 STK39 STMN1 SUGP2 SUGT1 SUPV3L1 SYMPK SYNE1 SYNGR4 SYNJ2BP SYPL1 TAX1BP3 TBCEL TBL2 TCP1 TDRD1 TDRD6 TDRD7 TES TEX101 TEX11 TEX14 TGM2 THUMPD3 TKTL1 TKTL2 TM7SF2 TMBIM1 TMEM109 TMEM63B TMSB4X TMT1A TNPO3 TNS2 TOMM34 TOP2A TPP1 TPP2 TPPP2 TPSB2 TRA2A TRAFD1 TRAPPC5 TRIM36 TRIOBP TRIP12 TRIP13 TSKS TSN TSNAX TSPO TSPY1 TSPYL5 TTC12 TTC21A TUBA3C TUBB2A TUBG1 TUBGCP2 TUBGCP3 TXNRD3 UBE2V2 UBE3C UBLCP1 UBR7 UBXN1 UGDH UGT3A2 UIMC1 UPF2 USO1 USP11 USP15 USP24 USP8 VCAN VCX2 VDAC3 VMA22 VPS13A VPS33B VRK1 WARS1 WDR19 WDR3 WDR33 WDR35 WDR62 XPO5 YBX2 YBX3 YLPM1 YTHDC2 ZC3H14 ZC3HAV1 ZMYND10 ZNF638 ZPBP ZPBP2 ZSCAN18
